Paper: PMC3774984
Source: Rummagene, which extracts columns of genes from supplementary tables. Genes are given as human symbols even where the study used another organism, and not in the table's order.

Column: fphys-04-00251.nxml--Gene
Caption: mammalian systems, these subunits are encoded by eleven genes located across different chromosomes (Table **1**)  Chromosomal locations of genes encoding nAChR subunitsCHRNA2CHRNA3CHRNA4CHRNA5CHRNA6CHRNA7CHRNA9CHRNA10CHRNB2CHRNB3CHRNB4
Genes (11): CHRNB3, CHRNA6, CHRNA3, CHRNA2, CHRNA7, CHRNA9, CHRNB4, CHRNA10, CHRNB2, CHRNA4, CHRNA5
